Paper: PMC7724475
Gene lists read by software from the paper's tables and supplementary files (Rummagene). Names were converted to human gene symbols, whatever the organism studied; row order is not kept.

Column: mmc4.xlsx-UNC_affected-name
Caption: altered (fold change > 1.5; adjusted p < 0.05) in the presence of UNC0638 (**Table S3**)  Table S3. Gene Expression Changes upon UNC0638 Treatment
Genes (420): ABAT ABI3BP ACAN ACKR3 ACTA1 ACTA2 ACTG2 ACVRL1 ADAM12 ADAMTS2 ADAMTS4 ADAMTS5 ADCY7 ADM AEBP1 AFAP1L1 ALDH1L1 ALDH1L2 ALDH3B1 AMPD3 ANGPTL2 ANGPTL4 ANKRD1 APCDD1 APOD AQP1 ARC ARFGAP3 ARHGDIB ARSB ARSI AS3MT ASPA ASPN ASPNAT ATOH8 AVPR1A BAALC BDKRB1 BGN BMF BMP1 C1QTNF3 C1RL CALCOCO1 CAPG CAPN5 CAPN6 CASP12 CAVIN4 CCDC126 CCK CCL8 CCN5 CD248 CD276 CD80 CDH11 CDH17 CDH26 CDKN2B CDO1 CDSN CELSR2 CGNL1 CH25H CHST1 CLEC3B CLIP2 CNN1 CNN2 CNRIP1 COL11A1 COL15A1 COL16A1 COL18A1 COL1A1 COL1A2 COL3A1 COL4A6 COL5A1 COL5A3 COL6A3 COL8A1 COX4I2 CPQ CPXM1 CPXM2 CRABP1 CREB3L1 CRLF1 CRYAB CSGALNACT1 CTHRC1 CTSK CTSO CX3CL1 CXCL12 CXCL5 CXCR4 CYP1B1 CYP26B1 CYP7B1 DAP DES DGAT2 DHRS3 DPP4 DRAM1 DTX4 EEF1A2 EFEMP1 EFHC1 EHF EMILIN1 EPAS1 EPHX2 EPOP ETV4 F11R FAM114A1 FBLN2 FBN2 FCGRT FGF2 FGF7 FGGY FHL2 FILIP1L FMOD FOSL2 FOXJ1 FOXRED2 FOXS1 FRAS1 FRAT2 FZD1 GALNT18 GAS1 GBP2 GBP7 GCNT1 GCNT2 GJB5 GLDC GLIPR2 GLIS3 GMPR GNGT2 GPR153 GPR176 GPSM3 GPX3 GRAMD2B GREM2 GSDMD GSN GSTA3 GSTK1 GSTM2 GSTT1 HACD4 HAS2 HCK HELZ2 HEPH HERC3 HHEX HHIP HHIPL1 HOPX HSPA12B HSPB6 HTR2A HTRA1 IFI27 IGFBP2 IGFBP4 IGFBP5 IGFBP7 IGSF9B IL1R1 IL1RN IL4R IL6 ILDR2 INHBB INSM1 IRF5 ISG20 ITGA3 JAG2 KCNJ2 KCTD21 KIF26B KLHL13 KLK8 KRT19 KSR1 LAMC2 LAYN LBP LGALS3BP LGALS9 LHFPL2 LMCD1 LMOD1 LOX LOXL1 LOXL2 LPAR1 LRATD1 LRRC17 LRRC32 LRRC8E LSP1 LTBP1 LTBP2 LXN LY6S MAF MAGED2 MAP1A MDN1 MEDAG MFAP2 MMP15 MMP19 MMP2 MNDA MOBP MPPED2 MR1 MRGPRF MSLN MTFR2 MTSS1 MUSTN1 MVP MXRA8 MYL9 MYLIP NDST3 NGF NIBAN1 NKD2 NMI NMNAT2 NNMT NR1H3 NT5E NUAK1 OAF OGN OLFM1 OLFML2A OLFML2B OLFML3 OPLAH OSR1 OTULINL PAPSS2 PARP10 PARP3 PCP4L1 PDE1B PDGFD PDGFRA PDGFRB PDLIM4 PEAR1 PEX5L PFKFB4 PHETA2 PIK3R3 PITPNM3 PLA1A PLAC8 PLAT PLAU PLCH1 PLD3 PLEKHA2 PLEKHH1 PLIN2 PLPP3 PLPPR2 PMEPA1 POLR2A PON3 PPARG PPL PRELP PRLHR PROB1 PROCR PRR18 PRRX2 PRSS23 PSMB8 PTCHD4 PTGS1 PTPRN PYGL PYROXD2 RAB3B RAB3IL1 RAP1GAP RARRES1 RASA4 RCAN2 RENBP RGS17 RHOV RIGI RND1 RNF144B RNF150 ROR1 RTL3 RTN4RL1 S100A4 S1PR3 SARDH SCARF2 SEC16B SELENOP SEMA3F SERPINB9 SERPINE1 SERPINF1 SERPING1 SFRP1 SGK1 SH3BGRL2 SHISA4 SLC2A10 SLC2A6 SLC35D2 SLC41A3 SLC43A3 SLC7A3 SLFN12 SLPI SMOC1 SMOC2 SMPD3 SNAI1 SNAI2 SNCG SOD3 SOX13 SPEG SPP1 SPRR2B SQOR SRPX SRPX2 ST3GAL1 STARD8 STAT5A STMN2 SULF1 SVEP1 SYNE2 SYNPO SYT13 TAGLN TAP2 TCEA3 TCFL5 TCN2 TGFB1I1 TGFB3 TGFBI TGFBR2 TGFBR3 TGM3 THBS1 THNSL2 THSD4 THY1 TIMP2 TIMP3 TINAGL1 TLL1 TLR4 TMEM106A TMEM119 TMEM150A TMEM176A TMEM176B TMEM178A TMEM229B TMEM26 TMEM45A TMEM53 TMEM86A TNC TNFAIP2 TNFAIP6 TNFSF9 TRAM1L1 TRIM21 TSPAN11 TTC12 UBE2L6 ULBP1 VAMP5 VASN VDR VSIR WNT4 XAF1 XDH YPEL3 ZC3H8 ZCCHC24 ZDBF2 ZNF423
